Paper: PMC13741401
Gene lists read by software from the paper's tables and supplementary files (Rummagene). Names were converted to human gene symbols, whatever the organism studied; row order is not kept.

Column: v1.xml-Table_2-Without_Location_Filter
Genes (8): APC, ERGIC3, FOXO3, KRAS, LRRC59, MET, PIK3CA, PXN

Column: v1.xml-Table_2-Unnamed_2
Genes (6): ADAMTS1, AXL, FGFR1, KDR, LGALS1, MET
